Paper: PMC11525618 (part 1 of 2)
Source: Rummagene, which extracts columns of genes from supplementary tables. Genes are given as human symbols even where the study used another organism, and not in the table's order.

Column: mmc1.pdf-146-gene
Genes (37): REL IRF9 CREB3L1 PITX2 TAF7 CUX1 RUNX2 XBP1 FOSB CEBPB KLF4 NR2F6 ELF1 SMAD9 BCLAF1 STAT1 MAFB JUNB JUN ETS2 TCF4 POU3F1 EGR2 ERF KLF10 LEF1 ZNF117 ELK3 CREB3L2 NR3C1 CHD2 ATF4 SOX11 FOXC1 POLR2A E2F3 NFIL3

Column: mmc1.pdf-147-YY1
Genes (38): FOXO1 ESRRA TAF1 SREBF2 NR2C2 GTF2F1 FOSL1 ELK4 EGR1 NFKB1 KLF13 RUNX3 ZMIZ1 ELK1 IRF1 USF2 MAFG RFX2 JUND SMAD1 ZBTB7A TP63 KLF5 AHCTF1 GABPA CHD1 ETV5 SIN3A MAFK CREM ETS1 EHF SP1 RARG BCL3 ARID3A ATF3 ELF2

Column: mmc1.pdf-148-PBX1
Genes (27): GLI3 TFCP2L1 CEBPG THAP11 TEAD1 RFX3 HCFC1 SMAD3 SOX15 FOXP1 KDM5A RBBP5 TCF7L2 GTF3C2 STAT6 BRF1 ZNF143 BCL6 CREB1 SRF BDP1 SF1 BPTF TFAP2A TFEB ETV4 FOXO3

Column: mmc1.pdf-149-gene
Genes (37): RCOR1 CUX1 EHF REL NFKB2 XBP1 TEAD1 ETS1 BHLHE40 FOS JUN FOXK1 EGR1 SOX4 RUNX3 IRF2 PITX1 NFKB1 SF1 YY1 TP63 FOSB ELF3 CEBPD CREB3 TCF4 HES1 MAFF NFIL3 ZNF770 GRHL1 CERS6 HNRNPH3 JUNB ETS2 SOX9 CREM

Column: mmc1.pdf-150-FOXC1
Genes (38): GABPA TAF7 CREB3L1 NR3C1 TFDP1 MAFK SREBF2 GTF2F1 USF2 POLR2A POLE3 BCLAF1 SMARCA4 TAF1 RXRA FOXA1 ZBTB7B EZH2 ATF3 ETV4 KDM5A ATF1 NR2F6 CREB1 CHD2 JUND CEBPB EP300 ELF1 IRF1 E2F6 CREB3L2 SMAD5 BCL3 ELK3 ELF2 EGR3 ETV6

Column: mmc1.pdf-151-IRF9
Genes (11): RXRB STAT1 ETV2 ETV5 E2F3 ZEB1 ZNF143 NR2C1 MGA RELA NFYC

Column: mmc5.xlsx-Sheet1-Supplemental_table_4_DEGs_for_tumor_cell_type1_VS_type2
Genes (1384): SUMO1 KLF5 MRPS24 SRSF2 TGFBR2 PPTC7 PLS3 SMIM14 TSPAN14 PTS IGFBP7 PGAM1 ADD3 RCN2 BNC2 SCPEP1 UACA USP34 EEF1B2 HSPA9 ARL6IP1 JTB RARRES1 MXRA7 TGIF1 NR4A1 TLN1 NENF SLFN5 YWHAZ CHMP2A RPL38 AKIRIN2 MYADM ABLIM1 KLF10 CLDN7 RALGDS RPL31 MRFAP1 SPRR1B SIPA1L2 DMKN DDX3X CXCL1 CNN3 HNRNPH1 TACSTD2 CNIH4 STK24 RPL7 KRTCAP2 HES2 RPS20 SNRNP70 BTG1 ARID1B FXYD5 RPS27L RND3 CXCL14 ZFAND5 CD55 POLR2A GTF2A2 OAZ1 BEX3 CFH PABPC1 IMPDH2 TCEAL4 CAMLG PDCD6IP DIRAS3 PALLD NECTIN1 LDAF1 CALR KRT17 ACSL3 CLTB AQP3 ARL5B ATP5MC3 ASPH CLEC2B GPX4 SMIM22 RPL32 CTNNBIP1 CEACAM1 S100A11 KRT8 CAPN1 PJA2 RPS2 MT-CO2 EMP3 CREG1 EPHA2 RPL36A SYT1 RSL1D1 RPL37A RHOV RPL11 LTAP1 PCM1 DEK RPS3A UGCG RPLP0 TFRC ATP5MK ID1 DKK3 NDUFA1 AKR1A1 NIFK STMP1 SCNN1A METRNL G3BP2 LMO4 SMCHD1 PFDN5 RGS10 HSPA1A PTBP3 NRBF2 DUSP6 POLD4 CTNNAL1 CAPZB NACA RPL13 MT1X ATP6V1E1 DLX5 PI3 ZBTB43 RPL15 PRNP CASP4 CLDN4 UBE2B CLIC3 ATOX1 RSRC2 RORA TC2N RPS27 PRRG4 SPINT1 HSPE1 MAFF SF3B1 CAPZA1 MT-ND2 HSP90B1 PPP4R1 EEF2 SSU72 ZNF503 AIG1 SH3GLB1 ZFP36L1 COMT TPD52L1 SULF1 SERINC3 ABL2 RPS27A TPT1 PRSS22 NDUFB4 RHOD PDAP1 FOS SDC4 CYBA NFIX RPL26 RBM4 KRT6A COX17 GABARAP MGMT GIPC1 ARAP2 SEC11A RDX CDH3 CPA4 EMC7 ANXA11 HBEGF CHD2 NRP2 CIRBP TRIB1 VMO1 CD46 ARL8B SINHCAF BAG1 MRPL13 PELI1 SLC13A5 ARF1 FOXC1 PHLDA2 RHOBTB3 PHF20L1 ANKLE2 PRDX2 REEP3 HMGN2 RPL6 LCN2 TXNDC17 TMED2 JAG1 ANXA1 CCNI TPM3 RTN4 RSF1 PLS1 GPCPD1 CSTA BTG2 CHD9 CHPF CHMP2B RPS9 NEDD4L SCP2 CLDND1 LEMD1 MT-CO1 ERBIN COPS9 ZFP91 ARPC1B POMP UBE2H SFT2D2 RABAC1 RPL3 TMEM87A TNFAIP2 PHF3 KRT14 RPL34 AGR2 TMOD3 RPL18 KRTAP3-1 ALDH1A1 RBBP7 MT2A KRT10 SMARCE1 TM9SF2 UBE2D1 MAP2K3 TAF10 KRT5 EIF4A2 PET100 CTSB CEMIP2 SIRAL2 UQCC2 RPL36AL TUT7 PPDPF DSP S100A9 STMN1 FDX1 AHR TMEM50A RPL10 TWF1 ELL2 PTMA CDC42BPB TUBB4B DSE RPL17 CHP1 SLC75A1 DCN SRI BLOC1S1 PFKP ATP13A3 TMEM167A MYDGF SH3BGRL3 ABI1 CTSC P4HA2 PPL CSDE1 CDC42 PCF11 ITM2A FXYD3 HNRNPA0 RUNX1 SYNE2 MRPL33 MXRA5 IRF1 LSR PPP1CB NDFIP2 MT-ATP6 NFKBIA DDX5 PTGES3 STAT3 USP9X DNAJB1 TMEM45B SNRPG S100A14 URI1 PFN1 FBXW11 PPIC PARD6B IL36G ODAM EIF3L SREK1IP1 UFM1 ZRANB2 RBM27 SNX2 TMCC3 MIEN1 KRT18 TSHZ2 OCIAD2 EFHD2 IER2 ATP5MG KMT2A RAI14 SYTL1 SRP9 ITGB6 UBE2S RAB1A NAA20 JUND DNAJC21 CDYL DNAJB9 VPS4B PERP SERPINB3 CTSV NSD3 C18orf32 LDHA IER3 SLC38A1 NICOL1 STK17B ATP5MF RPS6 ARPC3 SRPX TM7SF3 JUNB TMEM14C PTPN2 CSTB PAPPA SEPTIN7 COX16 JUN TUBA1C PRDM2 IFNGR1 ARID5B MYO6 NCOA7 ADIPOR1 RAB10 SERF2 PLAC8 ZFAND6 AGFG1 TCF25 PGK1 APLP2 ERBB3 RPS5 KIF5B RPL14 SPRR3 TMBIM6 MACC1 RPS15A A4GALT NRCAM TMEM59 VTI1B PAPSS1 CTNNA1 SGK1 SFRP1 MRPL52 AVPI1 CPD HADHA ANKHD1 RPN2 RPN1 COX5B RAB31 PLP2 ARL4A TUBA1B BRD4 P4HB MFF TNFRSF1A RPS17 SAA1 USP8 FAM120A NAPG CUTA LRP10 LMNA SDR16C5 CDK2AP1 MAP4K4 PROM2 RAB18 TFDP2 PPP1CA CD82 CTSL EEF1G IRF6 HNRNPDL RAP2B STK17A SCEL SRSF11 VIM TNFAIP8 SNRPN PTPN13 ATRX APEX1 ABCC5 LAMC2 TAF1D APPL1 SF3B6 CPEB4 CARHSP1 GGNBP2 PTPN12 NHERF1 DST CSNK1E GPX3 CFLAR EMC6 EZR CLIP1 IRS2 MMP28 YBX1 ASXL1 UBXN4 SAT1 CLINT1 ARLN FDCSP UBE2J1 MGST2 GSN COX6A1 RBM39 COL1A1 RAB2A BPTF MZT2B CENPW CAPG ATP5MJ TRA2B ARPC5L H3-3B SUGT1 NCK1 DNAJA1 COX6C NDUFAF8 NEDD9 TMBIM1 RPL12 IFRD1 TXNIP LRATD2 GLTP ATP1A1 AKAP13 GTF3C6 PPP1R12A PLAUR ELF3 FAT1 MCFD2 RAB25 ITGB4 FAM3C PMEPA1 ELOB UBB CNOT1 GNG10 HNRNPH3 TBC1D9 EFNB2 SEM1 TSC22D3 TMEM265 ASH1L CA12 COX7A1 FBL MBOAT2 OCLN B3GNT5 TTC3 CHMP4B AMTN ATP5PD TOMM6 JUP SOX4 NBL1 SPCS3 RPL35A RPS10 CXADR FTL ODC1 CDH1 ATP1B3 ACTB PDIA3 EREG SNRPD2 CLU ACADVL ST6GALNAC1 EGFR BRD2 F11R NDUFC2 CHIC2 ERF DYNLT1 MTPN S100A13 MGST3 RPSA CMTM8 PAWR DDX17 TMEM54 TUSC3 DUSP1 C19orf33 LAMTOR4 COMTD1 KIAA1217 VMP1 UBTD2 NAA38 GADD45B NDUFA12 PRRC2B FABP5 SERPINB1 SLC25A36 TMSB4X EIF2S3 TINAGL1 PER2 SASH1 MICOS10 N4BP2L2 FXR1 SGPP2 ITPRID2 ATP5F1E KRT13 EIF1AX PRDX5 KRT7 REL COL17A1 RPS19 SPTSSA TNFRSF19 IER3IP1 LGALS1 HNRNPM RPS8 NET1 CLCA4 LYPLA1 MIA2 TJP2 GALNT3 ARHGAP21 S100A4 CCT4 NDUFB3 SLC39A10 RPL23 PNRC1 SENP6 UBE2V1 TDG B4GALT1 PCBP1 TIPARP CLTA TMED7 SELENOH NUCLEOLIN TRMT112 DCBLD2 CYP1B1 NRARP TJP1 TMBIM4 MPZL2 CLDN1 MIF RPL22 CDK13 OSTF1 H2AJ CCND1 CPE NUP50 SSR4 ZFP36L2 SERINC2 EIF4A3 TRIP10 SRA1 F3 HNRNPD EIF5 RAB27B ALKBH7 IL13RA1 NUDT4 YME1L1 RNF145 LMTK3 RPS3 THOC7 HSP90AA1 PHLDA1 SF1 RGS12 ITGB8 SLPI RBM25 HMGA1 NDUFB1 LUZP1 SOSTDC1 NDUFS5 RBMS1 QKI UBL5 CD9 EPC1 LAPTM4A OSBPL8 WLS DDX24 CLK1 CTSH TNS4 SSNA1 SSR1 RER1 HNRNPA1 H2AC6 PSCA MAP3K20 ZFP36 LAMTOR2 TNKS2 SF3B2 EHF CXCL17 DSG3 PPP1R14B EFCAB14 LRRFIP1 LAMP2 SLC39A14 SLC3A2 TSTD1 H1-2 TPR MGST1 SFPQ MARCKSL1 STT3B MYOF RPL27 OXSR1 MBNL2 NFIC NOP53 CHURC1 RBMX RBM47 GCSH CCDC12 ARHGAP5 LRIF1 TUBA1A CACYBP NRIP1 RSRP1 GDE1 TMPRSS11E PLEKHA1 GPRC5A GABARAPL2 ELK3 CLTC SPINK5 GRN TPM2 ALDH1A3 HNMT PPIG PTTG1 CXCL16 EIF4G2 LGALS3BP NDUFC1 KRAS CHD3 CALCOCO2 HSBP1 TMPRSS4 LAMB3 NDRG1 HM13 CHMP1B PRKAR1A NTN4 PRDX1 UQCR10 RPL5 SELENOW BGN PDLIM1 CIB1 SOX9 TYMP PPP4R2 C3 HIF1A SERPINB4 PTPN1 UPK3BL1 GLI3 PTTG1IP C12orf75 RPS4X FOSB DHX36 NUFIP2 DEFB1 GLS CLCA2 IFITM3 GLUL RDH10 PRSS23 LY6D COX7B IFNAR1 CBX1 HP1BP3 PRP4K MUC1 TNFSF10 FLNA MAL2 CALD1 FOXP1 HNRNPR COL18A1 LGALS7 BNIP3L SRSF7 PDLIM4 PLEC RPL18A CTSA NDUFA7 PDZK1IP1 EIF6 NPM1 RPS13 METAP2 AOPEP MAFB SNRPF LRRC8A UPP1 CDC42EP3 BRI3 SAMD9 RIN2 INTS6 CST3 RPS15 IGBP1 LMAN1 TERF2IP ZNF750 SOD1 ATP5PO TAF7 MT-CYB TRAPPC1 PSAP KRT15 TMEM219 AREG CTTN KRT19 SRRM1 MRPS15 ATP5MC2 IL1A LBH KMT2E RPL4 BCAP31 HNRNPU MME FGFR2 GSTP1 MPRIP HNRNPA2B1 ADI1 MYL9 BMP2 CCPG1 TNFRSF12A MDK RHCG SAP18 LMAN2 LGALS3 CMIP HEBP2 COX5A CCT8 RPL7A TLE4 AP2S1 TOMM5 MT1E LAMB1 PPP1R2 SDF4 ADIRF VGLL4 CD2AP TUBB VPS37B MARCKS PRDX4 TSPAN5 FOXQ1 SELENOF RPS23 FUCA1 DLG1 PLPP2 PTPRE DSG2 DDT CD44 IFNGR2 MYC LARS1 TXN RPL29 CDC50A NDUFAB1 PNISR SMIM3 TMEM134 UBC KGD4 RAB11A RGCC CXCL8 GJB6 SLC25A6 GNG5 S100A2 PLSCR1 PDPN GALNT5 COX7A2 NAMPT RPS29 CXCL6 MALL IL1B S100A6 IRX3 COX8A TFAP2A EPCAM CD59 TMEM165 EIF3A RAB7A NECTIN4 DAD1 NDUFS6 TMPRSS11D ILF3 BHLHE40 RPL19 CD58 FBLN1 IL20RB ATP5ME SERPINB5 CFDP1 ITPRIP CDKN1C ATP6V0E1 RPS24 RBM8A TSPYL2 ABRACL MBD2 MAST4 FUS ATP6V1G1 YPEL3 DDAH2 EPB41L2 TALDO1 EGR1 RBP1 FLNB HES4 NR4A2 SDC1 FCGRT TRAM1 RBBP6 RPL21 CHD6 FTH1 TRIM29 CREB3L2 FYTTD1 IQGAP1 TMEM87B LDHB S100A10 TSPAN6 MAP4 UFD1 COX6B1 PPP4C ID3 ID4 JPT1 RAB5IF NASP SSR2 CNPY2 LUC7L3 NDUFA3 GNB2 C6orf132 SELENOP RBX1 PNPLA8 CDCP1 DSC3 AGO2 HYCC1 HSPA8 SLC5A3 BBLN CDC42SE1 SNRPD3 SESN3 ERGIC2 AKAP9 TMA7 TMSB10 MGP KLF9 CYCS TES EMP1 ECM1 B4GALT5 FMO2 HERPUD1 SERPINB2 ADAM10 SFN SFT2D1 HIVEP2 BCAM CCNL1 CIAO2B PTHLH KCNK1 TM4SF1 UFC1 YBX3 EEA1 POLR2K PNN GRAMD2B RNF149 SLC25A3 DUSP5 IL1RN EEF1D RABGEF1 ERRFI1 TENT5A RTKN2 PITX1 CTSD CAVIN1 RCOR1 LIMA1 S100A8 MPHOSPH8 PKM SSB CHCHD5 UBALD2 TMEM176B BCL10 ARF6 NDUFA2 SELENOK UQCRQ AHNAK2 ELOC CDV3 EIF3F TMEM258 ARL4C PLAU NKTR FAM107B CAV2 ACTG1 RAB22A CISD1 ATP6V0C GSTK1 DENND2C GJA1 OST4 ATP6V1F RPL8 DSTN REEP5 WWTR1 BRK1 RPL9 EMP2 H3-3A SPINT2 LAMTOR3 UBL3 SRSF10 ST14 BLCAP FAU RPS12 NCOA4 PHLDA3 GNAS BZW1 LMO7 ARPC5 ITGA2 NFE2L1 CD109 PSME1 GEM WDR45B GLRX CMPK1 NPEPPS ARHGAP32 TIMP1 ADRB2 ETHE1 PLEKHB2 DYNLL1 ROMO1 CLDN10 M6PR CCT2 GCHFR USP53 FRMD6 LAMTOR5 S100A16 BTG3 NUCKS1 MOB1A C12orf57 EIF4EBP2 EIF4A1 SLC16A3 ENAH FAM133B UQCR11 SEC61B ZNF217 SON ATOSA HSP90AB1 MYL12A NFKBIZ RPS4Y1 PPIA TMPRSS2 RPLP1 TMEM208 DDX39B FHL2 RSBN1L SERPINB6 STOM ARPC1A TNFRSF21 UTRN SGMS2 KRT16 DSC2 AURKAIP1 DYNLT3 PFDN2 CDKN1A KLF3 RRBP1 SRSF5 MDM2 BASP1 NME3 SRRM2 IQGAP2 AK3 HOPX VAMP2 RAB11FIP1 TMEM147 SMIM15 CAST IRF2BP2 PRMT1 ISCU RSL24D1 ADAM28 TACC2 TMED3 SLC6A14 IRF2 THBD CHMP5 HSBP1L1 IGFBP4 NIBAN2 IGF2R EIF1B HAS2 MAF SMC3 NOTCH3 UBA6 ASAH1 TUT4 NPC2 CHCHD1 TFG MT-ND1 MYL12B CCN1 HEXIM1 DAAM1 MGLL SPINK7 SELENOS PRELID1 SRSF3 PTP4A2 RPS16 CAV1 C11orf96 BCL2L11 RPL30 ID2 CHL1 YWHAH REXO2 RACK1 RARRES2 RNASEK RNF181 RPS11 DIS3 OSGIN1 ROCK1 RERE ERLEC1 LYPD3 SLMAP MRPS6 PDXK CAMK2N1 MXD1 SPARC CD24 NOP10 ST13 HS3ST1 ARL2 LSM8 ACTR2 YY1 PLAT SLIRP ANKRD12 TMEM160 SPRR2D MT-ATP8 KIF13B MTDH RIOK3 KLF4 RPL10A TNRC6B PDP1 PLXNB2 CAPN2 NMU ITGB1 GJB2 PPIB ERO1A RBM17 IGFBP5 IFT57 SPRR2A TRAF4 COXFA4L3 ARIH1 B2M TUBB6 ARF4 MRPL36 RPS14 GPR87 NAP1L1 ANXA2 TAX1BP1 MANF HSPD1 CTNND1 CRYBG1 FAM20C HECTD1 GM2A ABCA1 RALA ATF3 TMEM238 TRAPPC5 GUK1 GALNT2 SYNGR2 TSC22D2 PPP1R15A SLC26A2 HSPA5 FNDC3B RPL41 MMP24OS MAT2A H1-10 ITGA6 ZNF706 TSPO ETS2 SEC61G MAP3K8 HERC4 CST6 RAC1 AKR1C3 UHMK1 DHCR24 TMEM9B ADGRF1 SELENOM EEF1A1 PEBP1 WFDC2 IL6ST TPM1 IL1R1 FAM177A1 NGRN CDKN2A CAP1 VAMP8 NDUFB5 SERTAD1 HLA-B CLIC1 TUBB2A TIMM8B DYNC1H1 RPL13A TP53I3 RPL37 ADAM9 SERPINB13 SOD2 RHEB PPP1R10 PRDM1 PMAIP1 CNBP KRT23 AFDN TSPAN1 DUSP10 CDKN2B SPEN LY6E LITAF POLR2L

Column: mmc6.xlsx-Sheet1-Supplemental_table_5_DEGs_of_ACP_subcluster
Genes (916): NDUFS5 MLEC RPS21 RPS3A MYL9 SSB AKAP13 PRXL2A RBIS CPE SRPK2 EEF1D OST4 ATP5MC2 UXT ATP5ME CTNNAL1 AREG LAMTOR5 CCT8 STMN1 RPL7L1 HEXIM1 DNAJC15 UBE2I CXADR FKBP3 HMGN2 CUTA RPS5 FRZB CRABP2 RPL8 MGST3 DDIT4 VDAC3 S100A2 CCN1 S100A10 BACE2 CD9 DHRS3 RPL18A CD24 ARHGDIA CHD6 SRSF7 ERH TIMM8B CHL1 BMP7 CTSD ADSS2 RPS20 RPL3 DDT SNRPD3 S100A6 MZT2B NUDT14 COX16 EIF3L P4HB DSP SLC25A3 ETS1 SMS APC ARHGEF3 ITGA2 NFKBIA UFC1 ATP6V1G1 MYH9 ITGA6 CKB TSC22D3 SHB PRMT1 NAP1L1 HSP90AB1 MBNL2 VDAC1 STAT3 H1-10 EIF3E PHACTR4 RLF CLU MT1F PGRMC1 ESD UBB PLXDC2 S100A11 MRPL14 RPL13A PRNP BRI3 EEF1G PPP2R5E CXCL14 CCDC47 SF3B5 SMIM26 ENC1 TPGS1 PMAIP1 KDM5B GJB6 RPL11 UBXN1 YWHAH NOTUM SELENOP RPL34 SEC11C ALKBH7 SULF1 IL7R RPL9 PSMA2 POMP METTL5 COL17A1 LDHB COX5A MT-ND5 ASCL5 NPM1 PNISR DYNC1LI2 COL9A3 RNF145 NFIL3 TMEM176B IL6ST PBX1 CSNK2A1 BRD2 WWTR1 RHOC DUSP14 PERP SERBP1 RNF43 IARS2 CRIP1 CTSB ALDH2 CDK2AP1 CREM MT-CYB KRT17 TUBB3 NEDD8 RAMP1 PATJ RAB4A MT1X RBMS1 COLEC12 IRX1 LRRFIP1 GABARAP DDX17 KIAA1217 C11orf58 BAD S100A9 GCLC GTF2I CNBP FAM107B EIF3F SELENOW WLS PSMD3 SNRPD2 FAU RTRAF FXYD3 CD74 SFRP1 CHD1 TMEM160 MT-ATP8 SHH MIMS2 RPS19 FXR1 RPS27L TOMM5 BNC2 GTF3A MRFAP1 HLA-E SMDT1 AKR1A1 NDUFA13 RPL6 SSR2 FAM162A ERRFI1 ENAH BTG1 SP6 MT2A ARID5B ZNF326 ID1 ARPC3 HRAS C19orf53 DYRK3 RPL7A TUBB2B PNRC1 LGALS3 SNX2 RBBP8 RPL10 UQCR11 SESN3 PDLIM1 NIFK RPL23 IQGAP2 ARF3 TPM2 SRPX NDUFB11 ATP1A1 GPC1 IFT57 ABCC5 LAMP1 IER3 CLTB HLA-A MT-ND4L NDUFA11 NDUFS4 GRN SELENOM POLR2I SEC61G SERF2 CXCL8 NME2 RNF213 TXNDC17 RPL36 PYURF ETS2 PNN UBXN4 PCSK1N TNFRSF19 OCIAD2 VGLL4 MAP2K2 HLA-C STRN3 SLC25A36 KTN1 KLF10 UACA GTF2A2 RDX PLS3 PLEKHA1 POLR1D COA8 STT3B PRDX2 RPLP1 JAG1 PALLD ZFP36 SMARCE1 RPS15 IRF1 TIMP1 TMT1A NDUFB4 KCTD12 TMEM238 BAG3 NDUFB10 EIF3G MARCKSL1 CCDC186 HSP90B1 OSTC ETFB CHPT1 DKK4 DBI ARPC5L KRT5 LAYN MT-CO1 DKK3 CALD1 STK17A RPS26 BAZ2B COX7A2 ITM2A STK4 ID2 ARL6IP1 MIF TMEM256 RPS10 RPL36A SLIRP SNU13 DDR1 VTI1B CST3 AMBN BICD2 RPS4X KIF1B STMP1 RPS13 RACK1 ELOB GJB2 BAX KREMEN1 SEC61B ANXA2 RPS14 MRPL52 NREP RPS27A RPS23 WNT6 SMCHD1 PPP1R14B MBNL1 RPL24 EIF2AK1 SNRPE ATP5MC1 HSPB1 NUPR1 UQCRQ EPB41L2 PTCD3 ARL3 GNG12 RPL21 RPS12 FHL2 TMSB10 ITM2C RCN1 UFD1 SEPTIN9 KLF2 RETREG1 VDAC2 RBMX GALNT1 FAM177A1 PRRG4 HPS4 MT-ND1 NCOR2 MCC RBP1 ERP29 PPP2CB DNAJA1 CAMK2N1 CHMP1B MT-CO3 PTPRF CTNNB1 LUC7L3 GLS WFDC2 TMEM219 SLPI MSX2 RPS28 DLX5 PDE4D NFIC BEX3 RNASEH2C NRP2 PAK1 DYNLT1 TXNIP PDLIM4 MYL6B LDHA RPS11 TCEAL4 RPS17 DUT TXNRD1 COX7C PSMA4 CPNE3 TDG VPS28 B2M VAMP2 KRT23 SMAD2 ELF1 SLC25A6 DYNC1I1 LSM2 FGF9 TACSTD2 CDC42EP3 SRSF9 TUBA1A H2AJ PHLDA3 ATP5MF KMT2E SLC3A2 SPART DIRAS3 BCAM GAPDH KRT19 TOP1 PSMD7 PPP2R5C DUSP2 CLTA EIF1AX KDSR FBLN1 DLGAP4 ID3 SARAF RPS6 NDUFS8 IFITM3 ASXL1 RPL32 UBC CCDC6 RPS9 RPSA ATP5MK VKORC1 TTC3 GCSH RPS8 KRT10 TRA2B PSMC3 RAI14 CCDC25 KRT8 CHCHD10 PSMB6 NDUFS6 PMEPA1 DNAJC8 PRELID1 MRPL20 RPS19BP1 DCXR NET1 SNX6 RPL37 PHPT1 EIF3D CD55 MGP TMEM258 CSTB RPS24 PAWR SLC25A33 CUX1 HSPA1A RBBP7 MGMT TPM3 PDAP1 SFN ATP5F1D CD44 TRIR EGFR RPL17 NBDY PLCG2 GLI3 SH3YL1 RAB6A NEDD9 IFITM2 ATP6V0B RPL5 COX6C ZNF503 ACTR2 PA2G4 PDIA3 ABLIM1 PSMA7 RRBP1 PABPC1 EIF2S3 XRCC5 C1orf122 MAP3K20 EFNA1 NASP CD47 CCDC85B RAB13 PITX2 MRPS33 FERMT1 NFE2L2 ZRANB2 CHCHD2 LAMTOR4 RAB11FIP1 ASAP1 NUDT4 ADIRF RPL7 HNRNPD ANAPC11 LRATD1 DMKN FRMD4B PTGES3 YBX1 RBM27 CEP85L UQCRH MDK TOMM7 CAMTA1 HNRNPM PARK7 ATP6AP2 NENF MT-ATP6 FGFR1 DUSP1 NDUFA12 S100A4 RPL13 SRP14 GPX2 FNDC3A ATF3 RPL22 AMTN ASPSCR1 C12orf57 SLC39A14 FIS1 IER5L DCN PPDPF FAM89B TUBA1C IER2 TMEM230 NDRG1 ATP5PF TSPO EPCAM SLC38A2 PAK2 RPL35 PDPN HEBP2 PPIA CLIC1 KRTCAP2 COXFA4 HSPA8 ATP5IF1 DDX5 RPL29 SOD2 PTPRC CIRBP NUDC TMCO1 FCGRT OLA1 ANXA1 APCDD1 COX6B1 SMAD5 RPS2 CBX1 PRDM2 JUP TSPYL2 ZFP36L2 SET SMAP2 YWHAE COPS9 SCP2 RUNX1 FUS UBE2D2 TMSB4X EIF1B MARCKS TSHZ2 RALBP1 FBL LMO7 PNKD BRD7 SYT1 LSM7 BTF3 PPIB ACTN4 ACADVL MT1E CXCR4 NUCLEOLIN TBL1XR1 CCT3 ERF IFI27L2 MRC2 AP2S1 DYNC1I2 PKP4 JAK1 PTTG1 PLA2G12A CEBPD RPL26 NHP2 RPL35A KHDRBS1 NFIX PLIN3 NR4A2 SLAIN2 TSC22D2 POSTN IGFBP2 DEK ZNF704 TRAPPC2L SH3BGRL3 NUCKS1 H3-3A TPM4 BANF1 ARL2 GADD45B PSMA3 SUMO2 KDELR1 MTIF3 H4C3 SGK1 IGFBP7 COX7B MXRA5 VCL COX6A1 TFDP2 PSMA6 APOE CALML3 S100A16 TBCA PRDX5 SKP1 BSG SPINT2 ACTB PTBP3 SPEN TMED9 TAGLN2 BTG3 CCND2 COPE ACTG1 BEX2 APPL1 DST PFDN5 CAV1 SPCS2 GJA1 MT-ND2 PSMC1 ANP32A RPS7 MT-ND4 GEM TMEM9 TUBB RPL18 RPL22L1 RHEB HSBP1 WEE1 MAP1LC3A CFL1 DCTN2 SIVA1 YWHAG PTPN1 BAMBI CDH1 EEF1A1 PTMS LAPTM4B TSC22D1 LMNA RNASEK ITM2B MDH1 TLE2 HNRNPR CHD2 NFIA ANXA4 SINHCAF HADHA PPP1CA ID4 GLRX5 RPL27 NDUFA10 SF3B6 IMPDH2 DDAH2 ADK NME3 MICOS10 RPL39 DDX1 PEBP1 MCL1 TIAM1 PSMB5 SIRAL2 PRDX1 MT-CO2 PET100 DSTN LARS1 ZNF428 ATOX1 NDUFB2 ANXA5 RTN4 SPINT1 DRAP1 COMMD3 COX5B UBA52 RAN RAC1 BBLN ATP1B1 RAP1B APEX1 HINT1 PDIA4 RPL37A C18orf32 CTNNBL1 YPEL3 UBL5 ZCRB1 CNOT6L PCCA METAP2 KRT15 UQCRB MAP7 BGN TXNL1 CMTM8 LIMA1 HMGB3 GADD45A TIMM13 HLA-B NAMPT BLVRB TSPAN3 BRK1 ATP6V1F SOX11 CCND1 JUNB FAAP20 MRPS6 AOPEP RPS18 RPL10A RPL14 TBC1D9 TRIM29 VIM GOLGA4 BTG2 TXNL4A SEM1 FNBP1L FAT1 LMO4 SYPL1 JTB CHD3 ZKSCAN1 GPNMB SLC39A10 EEF1B2 RAB14 RPS29 PSMB1 SRGN DSG2 GSTP1 SOSTDC1 RPL31 SERTAD1 TNFSF10 CAVIN1 NACA YBX3 SSR4 AP2M1 SLC20A2 EDF1 ST13 ITIH5 RABAC1 ST8SIA6 ACSL3 NME1 COL18A1 EMP2 SLC5A3 DAB2 JUND HSPA1B ITGAV NFAT5 RPS3 RPL15 PTHLH KRT14 ASAH1 NR4A1 FILIP1L TSTD1 TMEM14C HERPUD1 MAP1B COX4I1 RPL12 CADM1 MACROH2A1 CALM1 HMGB1 RARRES2 RPL41 LAMB1 P4HA2 HACD1 HNRNPA1 DYNC1H1 RPLP0 TNFAIP3 PTN MRPS26 UQCR10 TSPAN5 PPP1R15A TCEA1 TPM1 CNPY2 SPTBN1 RCN2 EEF2 HSPA2 EIF3K ATP5PD SKIL SH3BP5 KRTAP3-1 RAB34 FGFR2 PRRC2B FAM3C FABP5 NKD1

Column: mmc6.xlsx-Sheet1-Unnamed_7
Genes (915): EIF3D PAK2 RPL13A HLA-E TMT1A DIRAS3 EIF2AK1 LDHB B2M MRC2 ATP5MC2 HNRNPA1 RPL31 TSPYL2 RBM27 ANXA4 PRMT1 S100A2 NDUFS8 MT1E EEF1A1 PATJ EDF1 NDUFS6 RETREG1 RPS19BP1 PHLDA3 KRT19 CRABP2 TBC1D9 HSP90B1 GTF2A2 CUTA POLR1D UQCRQ WEE1 COX16 PDLIM1 AKAP13 CHD3 POSTN RPL18A SCP2 HSPB1 MTIF3 NFIC UBL5 H4C3 TPGS1 RPS12 ASXL1 ARL6IP1 FNDC3A COX6C ITGAV SARAF YBX3 PNRC1 RPS19 ATP5F1D RAB14 SERTAD1 MAP7 KLF10 SPART COX7C DDX17 CHD2 DST NDRG1 ID3 MT-ND4 SRSF7 ITIH5 ABLIM1 TMED9 EEF1G ANXA1 PTTG1 RUNX1 STAT3 APEX1 NUDT4 ALDH2 RBBP7 CHD6 TMEM160 UBB PNKD COX5B PMEPA1 PITX2 RBIS SMDT1 MRPS33 CXCL8 TMEM219 BTG2 ZRANB2 RBP1 RTN4 TUBB2B SKP1 LAYN LRATD1 NUDT14 PSMA2 PSMA6 RPL34 TMEM9 ERH ARL3 KCTD12 SMAD5 ATP1B1 SPEN METAP2 ARF3 IER2 SNRPD2 KREMEN1 ARPC3 CTNNAL1 NFIA UQCR11 HADHA SLC25A36 RPL7A METTL5 SEM1 CEP85L RAB13 COX4I1 VKORC1 MICOS10 MCL1 FAAP20 BNC2 SELENOP UACA NDUFB10 GJB6 MRPL20 CHCHD10 ERP29 HRAS RPS27L NME2 FILIP1L GPC1 HPS4 AMTN PSMD3 RPS29 TRIM29 ARL2 RPS17 RPL23 PALLD DSG2 SHH PET100 ANP32A COA8 COXFA4 RPS10 PLXDC2 LDHA RBBP8 JTB PHACTR4 STMN1 PSMB5 MT-ND1 SRPX KIAA1217 GJA1 BACE2 TSPAN5 RPL29 MBNL1 NENF MDH1 IFITM2 SFN EFNA1 TMSB4X TNFSF10 MACROH2A1 SERBP1 TXNL1 FRZB RPS2 PDE4D SLC5A3 CDC42EP3 RPL6 SPCS2 CNBP MDK SPINT1 RPL15 NFIL3 TMEM230 OSTC JUND SLC20A2 RPL12 TXNIP DDR1 BEX3 DLGAP4 ATF3 ZFP36L2 ATP5PD CKB MBNL2 IFI27L2 TXNRD1 MIMS2 CPE TBL1XR1 CHCHD2 SLC25A3 DUT SH3YL1 FAM3C ST8SIA6 RAB4A DYNC1H1 MRPS6 RPL22L1 CDH1 POMP C11orf58 CAV1 RPL7L1 ATP6AP2 LARS1 ATP6V0B NDUFS4 WFDC2 DNAJA1 HINT1 PRDX5 IMPDH2 NASP TUBB AMBN CRIP1 CALD1 HLA-B DDX1 EEF2 ELOB SELENOM MT1F EPB41L2 DYNC1I2 SMS STMP1 LMO4 YPEL3 MRPL52 KRT17 SLIRP COL17A1 KRT15 SH3BGRL3 EIF1AX MLEC PLIN3 SLC39A14 CXADR POLR2I APC TMSB10 NRP2 BAMBI PSMB1 NME3 KDSR COPS9 IRX1 ITM2A CTNNB1 VDAC2 EIF3G CIRBP CSNK2A1 DYNLT1 CHL1 NR4A1 GPX2 RTRAF COPE ENAH VIM SPINT2 PNN RAB6A CUX1 IQGAP2 SSB PHPT1 COX6B1 S100A16 BGN FAM162A WLS SF3B6 EIF3F HLA-A NACA PRDX2 PPP1R14B PSMB6 ATP5MC1 COX5A CCND2 EGFR RPS9 SIRAL2 NFKBIA ID4 CREM LAMTOR4 RPS27A SPTBN1 ACADVL BRD7 PEBP1 KIF1B LMO7 DSTN RPL35 UXT MYL9 GNG12 CCDC6 FGFR1 UQCRB NHP2 RNF145 PTCD3 PPP2CB ESD P4HB ATP5MF YWHAG MAP1LC3A DNAJC8 COLEC12 CCDC47 TMEM258 MAP1B PDIA3 TSTD1 KMT2E PSMC3 CLU CHMP1B RABAC1 ETS1 CLIC1 PCSK1N BANF1 NUCLEOLIN RLF NFIX EEF1D BAZ2B SNRPE CAVIN1 RCN1 BAG3 DYNC1I1 MRPL14 TMEM176B AP2S1 CHD1 ATP6V1F TSC22D2 SSR4 PRNP JAG1 AKR1A1 MT-ATP8 TPM3 DHRS3 ZKSCAN1 HSP90AB1 GADD45A S100A4 UQCRH CSTB TSC22D1 HEXIM1 FERMT1 PABPC1 FAU FIS1 PYURF FGFR2 TCEA1 KRT23 KHDRBS1 SEC11C IL6ST SFRP1 CTSB ARID5B ADK DMKN DRAP1 RPL9 RPSA MRFAP1 NDUFS5 SMAD2 MYH9 EPCAM RPS4X NCOR2 RPL35A NUDC DYNC1LI2 RPS6 UBXN4 PMAIP1 DAB2 JAK1 IRF1 CXCL14 RPS5 NUCKS1 RBMX HNRNPR NET1 SGK1 NFAT5 TSC22D3 RPL10A DCTN2 GLS ZNF428 SLC25A6 SMARCE1 SYT1 EIF2S3 IFT57 RAI14 FNBP1L COX7A2 PRRG4 KRT10 MT-CO2 CNPY2 C19orf53 SF3B5 EIF3E TOMM7 ANXA5 RPS11 DYRK3 CTNNBL1 CD44 KRT5 NAP1L1 ZNF503 UBE2I RPS24 IGFBP2 SOSTDC1 KRTCAP2 ATP5ME RPL7 PPP1CA YWHAE TFDP2 OCIAD2 GTF3A IER3 PDLIM4 MARCKS RPL36A ID1 ITM2B RAMP1 PSMC1 TIMM13 MYL6B COMMD3 TACSTD2 UBXN1 FAM89B FABP5 RACK1 ACSL3 MZT2B TOMM5 RPLP0 RPS14 CDK2AP1 UBE2D2 CAMTA1 CHPT1 PERP NDUFB4 C18orf32 HSPA8 ARHGEF3 DCXR NDUFB11 TRAPPC2L BTG1 ZNF704 PPDPF CLTA GSTP1 SRGN CFL1 COL9A3 ETFB LAMTOR5 H3-3A CD47 ASCL5 SOX11 AREG SYPL1 PLS3 MT-CO3 RHEB LGALS3 SRPK2 GLRX5 CLTB HERPUD1 NKD1 HSPA1A MRPS26 LSM2 C1orf122 MT-CYB SNU13 RPS3A SERF2 BTG3 GLI3 TLE2 SKIL KTN1 FHL2 RCN2 PTPRF RPL13 RARRES2 TNFRSF19 TPM4 YBX1 LSM7 UBA52 RPL37A TRIR RPS7 ENC1 PTBP3 VGLL4 ITGA6 DLX5 FXR1 NME1 GADD45B RPL5 KRTAP3-1 CD9 ASAP1 ZNF326 NREP ADSS2 SOD2 TUBA1C LAMB1 RNASEH2C SLC39A10 MT-ND5 CALML3 CNOT6L RPS18 VAMP2 RPL24 GCSH PARK7 HACD1 RPS23 STK4 FAM177A1 FBL SP6 VTI1B NR4A2 CCT3 CD24 CTSD TSPO FCGRT TMEM14C SEC61B PDAP1 TBCA HMGB1 HSBP1 RRBP1 SLC25A33 CAMK2N1 GJB2 ATOX1 TDG BRK1 NDUFA13 JUP GTF2I ANXA2 RAB34 SESN3 CCDC25 GCLC TOP1 PTPN1 SET PNISR ATP6V1G1 COX7B NEDD9 KRT8 MT2A ALKBH7 SLC38A2 BMP7 BCAM H2AJ DKK4 LMNA TIAM1 DDT SNX6 HNRNPD BLVRB SULF1 SNX2 TMEM238 DUSP2 RPL32 CMTM8 ASPSCR1 XRCC5 NDUFB2 GRN RPL17 ID2 ACTR2 MGP FRMD4B PAK1 ZFP36 KDM5B SH3BP5 ACTN4 MCC FGF9 SMAP2 MAP2K2 MAP3K20 NAMPT FAM107B ATP5MK RPL14 TIMM8B P4HA2 MT-ATP6 RPL39 BRD2 SRSF9 S100A10 TIMP1 CXCR4 IGFBP7 CADM1 CEBPD RPL21 CBX1 JUNB UBC LRRFIP1 LAPTM4B HMGN2 SLC3A2 PRRC2B IER5L FKBP3 PKP4 ARPC5L GABARAP COL18A1 FBLN1 MGMT GEM RPL10 SELENOW PA2G4 DUSP14 STT3B MT-ND4L DEK HSPA2 RPL22 DDIT4 PLEKHA1 SRP14 BTF3 RPL26 LAMP1 IARS2 TCEAL4 S100A11 TPM2 MT1X CCDC85B TRA2B ST13 C12orf57 TTC3 APOE EIF1B YWHAH PSMA4 NDUFA12 ITM2C COX6A1 ACTG1 AOPEP MT-CO1 OST4 PSMA7 MT-ND2 BBLN TNFAIP3 MXRA5 RPS13 ADIRF ABCC5 PDPN RPL41 PGRMC1 ZCRB1 AP2M1 RNASEK PPIA WNT6 RAN SEPTIN9 LIMA1 SLAIN2 RPS28 FXYD3 H1-10 CD74 RPL18 VPS28 SMCHD1 KDELR1 WWTR1 CCND1 TMCO1 RPL36 HNRNPM NDUFA11 EMP2 PRELID1 ITGA2 GOLGA4 CST3 ARHGDIA DBI IFITM3 RNF43 MGST3 TPM1 PPP1R15A RAB11FIP1 SLPI SINHCAF NUPR1 UFC1 FAT1 UQCR10 SSR2 RPS8 ERRFI1 CALM1 DSP S100A6 RPL11 DDX5 DUSP1 TXNDC17 ELF1 GPNMB GAPDH RPS20 RAP1B EEF1B2 ATP5IF1 NOTUM GALNT1 BICD2 PFDN5 RPS26 PTHLH BRI3 HSPA1B EIF3L SNRPD3 PTGES3 SIVA1 MIF PLA2G12A PRDM2 TAGLN2 BSG KRT14 PAWR TSHZ2 LUC7L3 BAX SHB CCN1 TMEM256 RPLP1 RNF213 DKK3 RPL8 HLA-C PBX1 DDAH2 RPS3 PPIB RDX PRDX1 VCL EIF3K ERF CD55 STRN3 MARCKSL1 NFE2L2 PSMD7 ACTB TUBB3 OLA1 ATP1A1 PTMS VDAC1 TXNL4A PCCA PLCG2 CCDC186 PDIA4 CPNE3 PPP2R5E SMIM26 PTN PTPRC VDAC3 CCT8 DNAJC15 NPM1 ASAH1 NBDY BAD RBMS1 RHOC STK17A ANAPC11 ETS2 KLF2 ATP5PF APCDD1 DCN RPL3 RAC1 PPP2R5C RPL37 SUMO2 HMGB3 TSPAN3 SEC61G APPL1 S100A9 IL7R RALBP1 UFD1 NEDD8 PRXL2A FUS NIFK RPS15 BEX2 HEBP2 RPL27 TUBA1A NDUFA10 MSX2 PSMA3

Column: mmc7.xlsx-Sheet1-Supplemental_table_7_gene_sets_for_module_SCIENIC_analysis
Genes (398): TLR9 SUPT6H SH2D1A CD84 EBAG9 CRTAM JAK3 LIG4 LYN AGER GZMB EMP2 LILRB4 ADAM17 MAP3K7 CD27 SNX6 GPR15LG F2RL1 DBH FUT7 MASP2 RAET1E C9 CCR6 C6 MICB ULBP3 STXBP2 NCKAP1L RAB27A APLF NLRP3 VAMP2 CD74 RIGI FCGR2B IL12RB1 SUSD4 PTGDS ERCC1 NDST2 PTPN6 RNF168 C8B P2RX7 SASH3 CAMK4 TUSC2 LOC102724971 IL9 IL18 TICAM1 TUBB ARRB2 NECTIN2 CTSG C3 GNL1 SNAP23 C1QBP NKG7 IL40 CD1E JAG1 RAC2 HLA-DRB3 ITGB2 HLA-DRB1 KMT5C DNASE1 C1R MSH2 CD160 STX7 TGFB1 ATAD5 SCN11A DDX1 C2 CD81 CPLX2 IL21 HLA-G CARD9 SMAD7 IL10 ELANE NLRP6 AHR CD46 FES KDM5D GATA1 ULBP1 CLCF1 TNF PAXIP1 NFKBIZ SYK C8A LAMP1 CCR2 BCL10 NOD2 LEP SVEP1 SERPINB9 MR1 CADM1 TLR3 FOXJ1 FGR MYO1G EXOSC3 SLA2 KIF5B CXCL6 SCIMP IFNA2 PRKCZ BATF BCR GAPT KLRC4 CTSH CD28 ANXA3 SHLD1 NDFIP1 IRF7 STAP1 IL6 CCL3 MILR1 ADGRE2 KMT5B SNX4 IL12B MYD88 PLA2G1B LTA AZU1 HLA-DRA SLAMF7 MRGPRX2 EXO1 SLC15A4 GATA3 CYRIB TRAF3IP2 CD40LG RIF1 STAT6 CTSC MAVS CR1L PARP3 TNFSF13 CD40 GRP MICA CD70 STX4 CLEC2A TNFRSF1B C1QA KIR3DL1 C1QC PPP3CB LOC102723407 FCER1A SANBR RNF8 INPP5D RIPK3 HLA-B KLRC2 UNG CD226 ADORA2B SERPING1 CD1C CX3CR1 TNFSF4 CLC KIT CORO1A ARID5A IL23R CLNK SLC22A13 PTAFR CD1D GATA2 SLC18A2 KLRD1 ITGAM HPRT1 GFER FCER2 FERRY3 AIRE RNF19B IL1R1 C7 CLEC12B IGLL1 IL13RA2 FBXO38 HLA-E SH2D1B CBL C4BPB CEACAM1 MALT1 HFE ICAM1 SCNN1B CR2 WDR1 C1S IL20RB LAT IGL MSH6 S100A13 KMT2E DHX36 TRAF2 HAVCR2 PRF1 HLA-A TUBB4B NCR1 CD177 SHLD3 TBX21 IL12A ACE TRPM4 BTN3A3 PRKCD GAB2 KLRC3 CRK IL23A KLRF2 CD8A FCGR1A CHGA CEBPG IL9R SLAMF1 LAT2 DENND1B C4A CD1A ULBP2 RAET1L TLR8 RAB44 HPX TREM2 DDX21 CSF2RB CLU TP53BP1 FCER1G IL4I1 VAMP8 RSAD2 ARL8B CR1 IGLL5 LILRB1 BTN3A2 TFRC IL4 CD2 SWAP70 C1QB AICDA TREM1 VAMP7 TYROBP SCART1 PVR SPHK2 NOS2 MPL HSPD1 DUSP22 NBN IL4R KLRC4-KLRK1 SLAMF6 PDPK1 CD55 CD1B PTGDR RABGEF1 NCR3LG1 FADD IL2RB STAT5B JAGN1 TREX1 FZD5 VAV1 NR4A3 CLEC7A IL21R BCL6 UNC13D C1RL LGALS9 RAET1G BTK KIR2DL4 TCIRG1 C8G ZBTB1 IFNB1 TRAF6 FCGR3A ARG1 MLH1 XCL1 C4BPA MBL2 MAD2L2 IL7R CD80 B2M C4B FOXF1 THOC1 RASGRP1 EXOSC6 PIK3CG IL18RAP STXBP3 IL2 PIK3R6 SPI1 RFTN1 SPON2 IL27RA PIK3CD PLCG2 NCR3 PTPRC CD96 AP1G1 HMCES HLA-F IL13 HLA-C BCL3 CLEC4G KLRB1 IL18R1 TAP2 FOXP3 KLRC1 BST2 SHLD2 GZMM PRAM1 FER NSD2 KLRK1 STXBP1 CD19 DNASE1L3 F2 IL1B CFI PMS2 SERPINB4 ZP3 TICAM2 TLR4 C5 SLAMF9 PLEKHM2 UNC93B1 LAG3 SPN PLA2G3 WAS PRDX1 LYST IRAK4 HMGB1 VAMP3 CD300A

Column: mmc7.xlsx-Sheet1-Unnamed_1
Genes (298): CD1B SPN IL7R EMP2 KLRF2 IL18RAP IL4I1 SLAMF7 IGLL5 EBAG9 SERPINB4 FCER1G MLH1 C1R HAVCR2 SHLD2 CADM1 C4B FCER2 MYO1G ZP3 KIR2DL4 UNC13D FZD5 ZBTB1 CLCF1 IL1B CR2 RAET1G CD96 MALT1 EXO1 IL10 ARL8B KLRC4-KLRK1 AGER TUBB CLEC2A PLEKHM2 NECTIN2 CD81 LEP C4BPB SHLD3 EXOSC6 CLC HLA-DRB3 AIRE PRF1 HSPD1 IL23A IL18R1 TNF CR1 KMT5C BCL3 HLA-F PARP3 PVR HLA-G ERCC1 CRK MAD2L2 C2 SWAP70 IL18 MYD88 CD28 STX7 IL4R HLA-C LAG3 TLR8 PMS2 LYST NKG7 IL9 IL2RB NLRP3 CARD9 C1QA NCR1 UNG FCGR3A GAPT ARG1 IL2 C1RL IL12B NDFIP1 PAXIP1 EXOSC3 C4A KDM5D MSH2 IL13RA2 FOXJ1 FOXP3 C7 CD80 SASH3 LIG4 ULBP1 FCGR1A KLRC3 LILRB4 TP53BP1 GZMM MICB LOC102724971 STAT6 FUT7 C8A BTN3A3 IL21R GNL1 CFI STAT5B LGALS9 CD1A CD1E CD2 KIR3DL1 SANBR SERPINB9 LILRB1 SERPING1 HLA-A HPRT1 VAMP2 TGFB1 SLC22A13 C3 SVEP1 CCR2 LAMP1 GATA3 CD19 B2M IL21 APLF TRAF2 KMT5B TRAF3IP2 CORO1A PTPN6 CD40 SUPT6H CD226 THOC1 DENND1B AP1G1 JAG1 SHLD1 CTSH NCKAP1L TREX1 RFTN1 HLA-DRA TBX21 ULBP3 FCER1A IL4 GZMB CD74 RNF168 ATAD5 RAB27A RASGRP1 HLA-B TRPM4 SH2D1A IFNB1 VAV1 CR1L PTPRC GFER NOD2 FBXO38 MASP2 RIPK3 PRDX1 MR1 CEBPG C8G CLEC4G IL23R CD1C TCIRG1 BTK HMCES KLRC1 RNF19B CD8A TAP2 HLA-E MBL2 BCL6 UNC93B1 P2RX7 MICA CLEC12B HMGB1 CTSC CSF2RB MAP3K7 DUSP22 IRF7 C9 CD27 NCR3LG1 IL40 NSD2 ULBP2 PIK3R6 HFE PPP3CB BTN3A2 C1QB IL12A CD46 IL1R1 SLAMF6 MSH6 IL27RA TRAF6 IL9R KLRC2 SUSD4 BATF CD40LG RAET1L KLRC4 IL12RB1 PRKCD C5 CEACAM1 SLA2 CCR6 C1QBP CLU TFRC IFNA2 NFKBIZ AHR SLAMF1 TUBB4B RSAD2 LOC102723407 HLA-DRB1 LTA TNFRSF1B C4BPA ICAM1 SLC15A4 NCR3 C8B BCL10 ARID5A CRTAM IGLL1 SMAD7 CD160 CLNK CD1D AICDA RIF1 SCART1 MPL KLRB1 WAS NBN VAMP7 RNF8 HPX IL6 KLRK1 IGL CD70 KLRD1 FADD TREM2 XCL1 C1QC C6 TNFSF13 ARRB2 C1S INPP5D RAET1E CD55 KIF5B IL20RB SH2D1B TNFSF4 FCGR2B CYRIB PRKCZ

Column: mmc7.xlsx-Sheet1-Unnamed_2
Genes (558): CHD7 BTN2A2 SMARCE1 ELF4 ADORA2A ICOS IGF2 CCR7 CD70 KDELR1 ACTL6B FGL1 SLAMF7 HSH2D IL7R CD1C CD80 TREX1 KLRC1 CD300A GPR183 IFNA1 MTOR ZNF683 RELB TGFBR2 LCK BRD7 BID IFNA2 SIRPA MEN1 CD55 LILRB4 LAX1 MR1 IFNA17 LIG4 RHOH ITCH LAPTM5 LFNG ITPKB HLA-DRA SOCS1 CLPTM1 TNFSF9 DUSP10 HLA-DQB2 CD24 RPS6 ITK DCAF12 SIT1 ARG2 HSPD1 LGALS9 HLA-DPA1 BCL11B CASP8 PLA2G2F NCSTN VSIG4 FGL2 IL2RA ZBTB1 STAT3 PLA2G5 CCL19 SOS2 SMARCA4 VNN1 CD160 RORA DOCK8 SMARCD2 BCL6 EPO MAFB EFNB3 SHH CHRNA7 IL23R BCL2 TCIRG1 SDC4 EBI3 IFNW1 NOD2 IFNB1 CTSL CLEC4A CD247 ARG1 ATF2 WAS DNAJA3 NDFIP1 ARMC5 NRARP IL12A TREML2 MICA HLA-DOA CTSG PRNP RBX1 FCER1G EGR1 SOX4 BMI1 CCL2 STAT5B SOX12 PRR7 SLAMF1 IL18 ZAP70 BATF IL2 FOXO3 ASCL2 TP53 PAWR KLHL25 KAT5 SMARCB1 PIK3R3 SLA2 WNT1 FZD8 MAP3K8 PLA2G2D MAD1L1 PRDX2 WDFY4 BTN3A1 STK11 JAML ADAM17 IFNA21 CBLB PAG1 TESPA1 SOX13 IL18R1 CCR9 ZP3 ADA CLEC4E IL21 HAVCR2 DTX1 MYH9 SRF TGFB1 RUNX1 FLOT2 DDOST RAB29 AIRE PIK3R2 CLEC7A CD2 PRKAR1A SART1 JMJD6 FOXN1 BCL3 PIK3CG IFNA6 CD47 NKAP IL2RG B2M BCL10 SELENOK CGAS CTNNB1 PELI1 TNFSF14 STOML2 NCK2 RABL3 PHF10 TIPE2 JAG2 LMO1 INS LAG3 CD27 CD209 CD74 TRAF6 FANCD2 IFNL1 HHLA2 MSN PNP IL6R FOXJ1 RAG1 SPTA1 DLG5 RARA HLA-DQA2 CEACAM1 SLC7A1 CYP26B1 IL6ST SMARCA2 KMT2A CAV1 DOCK2 DUSP22 PTPN2 TNFRSF9 SMARCD1 CCND3 RSAD2 CD44 KLRC4-KLRK1 LGALS3 GLMN THY1 IL12B ZP4 IL20RB RIPOR2 PRKDC ZFPM1 PTPN22 NFKBIZ GSN SFTPD ABL1 FCHO1 CD1D RIPK2 FANCA PYCARD FADD FKBP1A HLA-DRB3 IGF1 TWSG1 HLA-DMA IL10 CD276 ZFP36L2 LAT LILRB1 CRTAM PTPN6 LCP1 NCK1 CCL21 PTPRC CD84 CLEC4D HMGB1 GLI2 SLC46A2 IFNA10 CD86 GPAM IL15 LILRB2 TNFRSF13C CD28 CD3G TNFSF18 DROSHA BRAF NHEJ1 PIK3R1 RC3H1 LOXL3 ZMIZ1 NLRC3 NLRP3 CCR6 CD4 PTGER4 ANXA1 GLI3 PSEN1 AP3D1 TOX TARM1 XCL1 SEMA4A SOS1 NFKBID DPP4 KLRK1 FYN SMARCD3 RAC2 IFNA4 ZBTB7B CSK CCL5 HLA-DQB1 CD3D JAK3 ATP7A FCGR2B FZD7 ZC3H8 MARCHF7 AP3B1 PRELID1 SMAD3 TIGIT HFE CD151 RPL22 HES1 CADM1 IL23A ITGAL TMIGD2 RORC NCOR2 SMAD7 PKNOX1 PLA2G2A TMEM98 IL36B TNFRSF1B BMP4 YES1 PREX1 FOXP3 PLA2G2E SOCS5 STAT4 IFNA13 KAT2A SPINK5 CD8A HLA-DPB1 TNFRSF4 SMARCC2 CCR2 GPNMB LMBR1L CARD11 TNFRSF14 ZC3H12A FUT7 CYRIB HLA-DRB1 GPHRB DAPL1 SOD1 ACTB FOXP1 FKBP1B CLEC4G IL1B KIT SOCS3 FOSL2 PRDM1 CXADR NCKAP1L CASP3 SPN AKT1 IL6 PRKCQ PIK3CD LGALS1 ENTPD7 CD6 VCAM1 IDO1 AIF1 SHB RPS3 APBB1IP CUL4A CD40LG METTL3 SPI1 MFAP3 EGR3 IFNA8 RHOA CD8B LIPA HSPH1 VTCN1 USP44 CTLA4 IL4I1 BAX EFNB2 CDK6 MALT1 IL12RB1 IFNA16 HLA-DOB IHH TNFSF11 IRF4 ADAM8 LYN SMARCC1 IFNK CD83 DHPS ICOSLG PIK3CA ERBB2 SRC KITLG SP3 F2RL1 PBRM1 ACTL6A IGFBP2 IFNA14 IFNA5 ARID1A VSIR HLA-DMB NCAPH2 ABL2 JUNB RAB27A LEF1 LGALS9B SOCS6 TNFSF8 EOMES PSMB10 RUNX2 PDCD1LG2 TSC1 SASH3 CBFB PDE5A TYK2 PPP3CA IL4 VAV1 RC3H2 GBA1 RASAL3 DLG1 MYB STAT6 WNT10B CD7 JAK1 GATA3 HLA-DRB5 DUSP3 NKX2-3 PPP3CB IFNE CTPS1 CD5 EFNB1 WNT4 CAMK4 IL4R SCRIB PRKCZ CD81 IL36R SLAMF6 KIF13B IL1A LEPR HLA-DQA1 P2RX7 TNFRSF21 LEP PIK3R6 SLC11A1 IFNA7 NKG7 TRAF3IP2 PDPK1 TBX21 PATZ1 RAG2 TMEM131L PSG9 CD46 THEMIS CDH26 IL7 ILDR2 IFNG LRRC32 AZI2 RASGRP1 SLAMF9 TNFSF13B HLA-E HLA-A IL27 FZD5 JAK2 TCF7 LY9 CLC SH3RF1 SH2D2A CEBPB SIRPG ZBTB16 LGALS9C CD274 HLX SIRPB1 ARID1B AMBRA1 CEACAM21 HLA-DRB4 CR1 XBP1 RIPK3 AGER ICAM1 PTPN11 CD3E EIF2AK4 ARID2 HLA-G DLL4 BAD SCGB1A1 ZFP36L1 MICB PSMB11 IRF1 ATG5 PCK1 CORO1A RUNX3 SLC4A2 TNFSF4 MDK CCDC88B TFRC MAPK8IP1 ZEB1 GPHRA GPR18 SYK IKZF3 TSPAN32
